Paper: PMC5239454
Source: Rummagene, which extracts columns of genes from supplementary tables. Genes are given as human symbols even where the study used another organism, and not in the table's order.

Column: oncotarget-07-50997.nxml--Gene_Symbol
Caption: To assess other, non-EMT-related, functions of SSX**2**  Fold change of focal adhesion genesITGA6CAV1THBS1METLAMB3; MIR4260AKT3ITGA3EGFRFLNASHC1LAMA3VCLPAK1LAMA5; MIR4758ZYX
Genes (13): AKT3, CAV1, EGFR, FLNA, ITGA3, ITGA6, LAMA3, MET, PAK1, SHC1, THBS1, VCL, ZYX
